Paper: PMC7364513
Gene lists read by software from the paper's tables and supplementary files (Rummagene). Names were converted to human gene symbols, whatever the organism studied; row order is not kept.

Column: 13287_2020_Article_1794.nxml--Gene
Caption: purchased reagents and cell line used in the study is as follows: LHpb-YaabC3 hiPSC (HNF-P30-P**1**)  Primer sets for qRT-PCR analysisNANOGReverseSOX2OCT4BRACHYURYMESP1NKX2-5TNNT2SHOX2TBX18TBX3HCN4MYL7MYL2MSX2TBX2ISL1Cx30.2Cx43Cx40HCN1KCND2KCNK2KCNN4KCNJ5KCNQ1CACNA1ACACNB1CACNA1CSCN5ASCN3B
Genes (27): CACNA1A CACNA1C CACNB1 GJD3 HCN1 HCN4 ISL1 KCND2 KCNJ5 KCNK2 KCNN4 KCNQ1 MESP1 MSX2 MYL2 MYL7 NANOG NKX2-5 POU5F1 SCN3B SCN5A SHOX2 SOX2 TBX18 TBX2 TBX3 TNNT2
